Gene lists read by software from the paper's tables and supplementary files (Rummagene). Names were converted to human gene symbols, whatever the organism studied; row order is not kept.

Genes (5): C4A, C6, C2, C5, C3
Column: 41598_2023_35092_MOESM7_ESM.xls-Supplementary_Table_5-Unnamed_8
Caption: subtypes. The four TME subtypes are: Immune-enriched, fibrotic (IE/F), Immune-enriched (IE), Fibrotic (F), Immune-Depleted (D)6**4**  Supplementary Information 7

Paper: PMC10235055
